Paper: PMC6451266
Source: Rummagene, which extracts columns of genes from supplementary tables. Genes are given as human symbols even where the study used another organism, and not in the table's order.

Column: 12885_2019_Article_5550.nxml--Gene_Name_HGDB
Caption: For these **2**  60 CpG sites analyzed by MS-MLPAMGMTPAX5PAX6PRDM2PYCARDRARBRASSF1RUNX3SCGB3A1SFRP4SRFP4SFRP5TIMP3TP53TP73TWIST1VHLWT1
Genes (21): APC, ATM, CACNA1A, CACNA1G, CADM1, CASP8, CCND2, CD44, CDH13, CDKN2A, CHFR, DAPK1, DLC1, ESR1, FOXN2, GATA5, GSTP1, HIC1, ID4, KCNQ1, MGMT

Column: 12885_2019_Article_5550.nxml--Gene_Name_HGDB_1
Caption: For these **2**  60 CpG sites analyzed by MS-MLPAMGMTPAX5PAX6PRDM2PYCARDRARBRASSF1RUNX3SCGB3A1SFRP4SRFP4SFRP5TIMP3TP53TP73TWIST1VHLWT1
Genes (17): MGMT, PAX5, PAX6, PRDM2, PYCARD, RARB, RASSF1, RUNX3, SCGB3A1, SFRP4, SFRP5, TIMP3, TP53, TP73, TWIST1, VHL, WT1
